Paper: PMC4348335
Gene lists read by software from the paper's tables and supplementary files (Rummagene). Names were converted to human gene symbols, whatever the organism studied; row order is not kept.

Column: v1.xml-Table_1-Gene_Name
Genes (11): GRIN2B DBH OPRM1 DRD1 OPRD1 ANKK1 SLC6A4 GABRG2 GABRA6 GRIK1 OPRK1
